Paper: PMC9529605
Source: Rummagene, which extracts columns of genes from supplementary tables. Genes are given as human symbols even where the study used another organism, and not in the table's order.

Column: 41467_2022_33586_MOESM4_ESM.xlsx-Sheet2-Unnamed_19
Caption: Eclipse Tribrid MS with collision-induced dissociation (CID) and higher energy CID (HCD), we identified 55**1**  Supplementary Data 1
Genes (2354): IFI44L, DNAJC9, SMARCC1, MYCBP, ASAH1, CTPS2, HPRT1, UBE2H, EIF3CL, KPNA2, SH3GLB1, TCOF1, DUT, RAD23A, SNRPD2, LUC7L3, ACSL3, CETN1, HK1, EIF3H, CANX, PPP1CB, ARL8A, CKS1B, DDX3X, RPS28, AK3, C19orf33, H1-5, USP7, HMGN1, CCDC43, LUC7L2, SMARCE1, SRP54, CRYZL1, CAMSAP1, PTGES3, SCYL1, EZR, CDK6, TAF7, MRTO4, PSMD2, SKP1, STXBP1, LAP3, SDHAF2, CD58, CNP, ELAC2, MYOCD, GNL1, RPS4Y1, MAGOH, HADHB, SPTBN2, KRT35, VPS36, CCS, GPN1, NAGK, MFSD1, TRIM44, POTEI, ME1, ALDOC, RSL1D1, VAPA, HEBP2, RPLP2, NCDN, LAMP1, PUM1, SEC31A, CAPN1, ZZEF1, KRT16, COL7A1, CCT4, EVPL, PDIA6, GFPT2, ANXA13, SETDB1, TUBG1, RBBP7, FARP1, AHSA1, KDM5C, MRPS18B, BIRC6, USP48, PRKACB, RBM4, UQCRC1, ACTR3, PKLR, KCTD12, SRSF1, GSN, CLIC3, VCL, HNRNPA1L2, NUP43, DFFA, CRYZ, H2AJ, CFDP1, DDX21, CSTB, HARS1, SH3PXD2B, PARP1, PLIN1, MAGED2, CNPY4, FOCAD, PHAX, WASF1, UGP2, DTD1, POLD4, FANCI, ALDH3A1, PFN2, PNPT1, DNAJB11, SAR1B, CDC23, H2AC7, C12orf43, RRP9, ACTA2, HCFC1, SAMHD1, C11orf58, MYL12A, CSE1L, CC2D1B, SREK1, RRM2, PSMD14, DENR, KDM3B, CCDC6, TMSB4X, GPHN, HSPA5, PRPSAP2, SFN, SRRT, MAP4, FAM107B, VPS35, OPTN, ATG3, FBL, CCAR1, COX17, ATP1A1, USP47, DYNC1I2, EIF2S3, RPS7, TUBA1A, YTHDF2, SF3B2, HMGN3, RPS19, CORO1B, RPL28, CHCHD4, TTLL12, PSMD6, YTHDF1, MYO5C, NUCB1, PNISR, LAMB1, RPS6KA1, AP1G1, IPO8, DDX19A, NDUFV3, MAP1S, KAZN, EFHD2, BCCIP, IGF2BP1, UPF1, KRT79, CTTN, PYGL, CPSF1, ARK2N, RNMT, PRKCSH, UBE2N, UBR7, PTPN23, TGFB1I1, SNAP29, PREP, ATP6V1E1, RECQL, KRT76, MCTS1, POLDIP2, DYNC1H1, PODXL, RPL19, TUBA1B, DPYSL3, RARS1, GEMIN6, PSAP, API5, ALDOA, RPL22, PEX19, GDI1, TANC1, PAPSS2, BMS1, COPS4, GTF2F1, SNRNP27, OXCT1, GIPC1, YKT6, NDRG1, KRT31, TPM1, ARFGEF2, ANKRD36C, RGPD8, ASPH, ACTR3C, RPS24, RAC2, ALDH9A1, CAPZA1, MAP2K3, CD109, H2AC6, ARIH1, NUP214, WDR26, KRT18, KCTD3, TBCA, CCT8, PYGO2, MYBBP1A, SPINK6, S100A6, CFL1, TSC22D4, GPS1, PLOD2, DNAH10, PPM1A, POLE4, YARS1, LGALS3BP, IDI1, UIMC1, H3-4, ATP5PF, TPP2, ADK, CRIP1, KRT8, MCM4, TOM1L1, AP1M1, RABEP2, RUFY2, TWF2, TLE5, NCBP2, PSMC4, CUL5, UBE2NL, KIF11, MATR3, HMGN5, FAHD1, KPNA4, ATF7, TMF1, DDX19B, NUP85, RBM12, SMC1A, CDK1, USP15, PTP4A2, TPD52L2, ALPL, CHD5, GAPVD1, RELA, CAB39, GSTK1, NENF, FSCN1, TSEN15, PKD1L1, DPH5, FKBP4, EIF5AL1, MARCKSL1, NGLY1, PAF1, SDHA, THOC7, TSC22D2, GOT2, AACS, RUFY3, CDK2, EPRS1, KPNA5, ADI1, EIF4G3, STOML2, PDE4D, KRT2, TXLNA, DPF2, RPL12, ZNF830, OAT, MRPS23, ERAP1, ECPAS, MRPS27, B2M, GPKOW, ZFYVE16, CISD1, ARNT2, UBAP2, MYH11, IMPA2, PSMB1, THUMPD3, YWHAQ, RPS18, PLP2, TRIM21, CLTB, CSTF2T, APP, BAG6, FTH1, UBA1, POLA1, ITGB1, PCBP1, H2BC1, VAMP3, PDE12, H2AZ2, NFS1, SCRN1, PCBD1, SCARB2, HAUS1, TRIM28, DBNL, UBE4B, AFG2A, SPINDOC, MTAP, LMNA, CNPY2, RPS5, STAT3, MLYCD, SAE1, KRT20, RANBP1, ANKRD36, EIF4EBP1, UFC1, PSMD1, DSG2, MAPRE1, SUCLA2, EIF5B, VASN, UAP1, CFL2, DNAH7, PNPLA3, RGPD2, VPS26A, H2BC3, POLR2M, ZNF326, CRK, SNRPA, DNAJC10, RABGGTB, LRRFIP1, DDX46, ANKRD36B, HNRNPA3, PPP1R13L, MRRF, DHX36, TPM2, ASNS, PPP3CC, ANXA2, EDEM3, NOL12, CCT3, LXN, COPB1, ATP6V0A1, GBF1, YWHAG, PPAT, AHNAK2, HNRNPD, SLX9, UROD, NUP133, FBXO4, WDR1, RRAGC, PPIL4, CDC37, ATP6V1A, MYB, HUWE1, CD44, CPSF6, SRP68, TAF15, ATP6V1H, H2BC11, CHMP4B, PHF6, LARS2, RIMOC1, KRT6B, KPNA3, SETD7, SURF2, TIMP2, ACTR1B, PHKG2, KPNB1, SMS, RPS4Y2, SRP19, MPI, DDX39B, WASF2, U2SURP, SEPTIN9, RUVBL1, MARCKS, EML4, HGS, C9orf40, NXF1, SURF6, PNKD, LSM14A, RBM8A, SFPQ, MDH1, SRSF9, MAP4K4, RTF1, CBFB, TCEA1, GSTM1, NPEPPS, RBM39, PEA15, SRPK1, CDC5L, MACF1, GLOD4, ATP4A, ENSA, TRMT10C, MAP2, AK2, PPA1, MYL9, ZMAT2, SH3GL1, DRAP1, MTHFD1, APEH, ANXA1, RPS16, PLCB3, TATDN3, WIPF1, UBE2E1, GNS, VPS33B, ADO, AHCYL1, AKAP12, CRLF3, SLX4, ACAT1, SART1, RAB5A, PPIB, RPS11, SART3, PRDX1, RNF114, PABPN1, EDF1, TSC2, UTS2, PGM1, DR1, HLA-C, EIF4B, AP2B1, PPM1F, THG1L, KTN1, PPM1G, GLB1, HBS1L, CAP1, S100A4, VPS35L, BTF3, COL5A1, HECTD1, ALDH1B1, UBFD1, WDHD1, EIF4EBP2, MACROD1, LSS, ZNF207, KRT83, CSTF3, QRICH2, CLPB, NACC1, TXNDC12, SNX7, TSC22D3, DDX23, GFAP, CARS2, RANGAP1, CNDP2, RPS6KA3, CUL2, FLII, PQBP1, CLEC16A, MAP7, AARS1, MSTO1, LMNB1, ACTR1A, ATAD3B, GINS2, RPL15, FXR1, SVIL, HNRNPK, CLPP, UNC45A, EFEMP1, ACACA, CDC73, CCDC25, CAPNS1, TLN1, SARNP, EIF3B, KRT77, ACTN2, HNRNPA0, PPFIBP1, TAGLN2, IK, HNRNPCL1, EIF2B1, EXOSC6, ACADVL, CDC42EP4, LANCL2, RAB11A, SEC24D, TUBB1, UBA3, CHMP2B, YWHAE, SOD1, G6PD, RNF20, RAB5C, SMARCA5, EXOSC7, REXO2, GMPPB, GSK3B, TRPC3, DNASE2, P4HTM, ZFYVE19, EIF3I, KRT6A, EEF1A1, POTEJ, RCN2, NUP205, EXOC1, RPL9, CAD, PPIL2, KRT1, ADNP, IFI30, COPRS, GFPT1, NLE1, RAB5B, ACOT1, TXNDC17, RAC3, APC2, POLR2B, GFM1, CETN2, TCP1, ACTN1, PALM2AKAP2, COPS2, METTL14, IQGAP2, GOLGA1, HAT1, TSN, ERP29, SF1, ME3, KPNA1, BCL7C, SEPTIN11, NUP160, ACTR3B, KRT33A, NBAS, CTNNA1, METTL1, PCYT2, RANBP3, PPM1B, GTF2E2, SWAP70, XRCC5, HNMT, IPO4, FLYWCH1, DUSP23, ARHGDIA, PSMD13, CRKL, MIER1, FLNA, IPO5, ACACB, HADH, ARPC2, ATXN10, MAT2B, ABCF2, CDK5, RPS12, LRBA, POTEE, SNRNP70, TGM4, BCL2L1, SNCB, DLGAP5, SUPT6H, ROCK1, AP3D1, S100A3, DPP8, UBL5, ENO2, HSPA6, ATL3, PDCD6, NUDC, RGPD1, SH3BGRL, GLRX3, PTGR1, NQO2, NPC1L1, HSPA4L, CWC15, TJP2, GTF2E1, UBXN7, BRCC3, RGPD3, TOP2B, PDCL3, FERMT2, CDC42, HPD, NUDT16, LYAR, RPL24, RABGEF1, CCT5, COX4I1, RNH1, GDI2, DCTN4, ANP32E, ATP2A2, TXN, PTBP1, NAMPT, CHCHD5, MRTFB, CENPM, HINT2, ANXA3, NAGA, VPS13C, ENO1, NDUFAF3, POLR1C, CLINT1, CSRP1, HSP90B1, H2BC17, ZC3HC1, EIF3J, AKT2, DES, EXOSC1, GNPNAT1, BASP1, SYNE2, THRAP3, CGN, BOD1, BOD1L1, NAA10, DKC1, TFRC, HLA-A, PHGDH, CAMK2D, CTBP1, GLUD2, SPTBN1, CHORDC1, PSMB3, GABPA, GGA1, PABPC1, CUL3, SRSF5, BLVRB, HSPA14, RNF213, HNRNPL, ACTC1, GLS, TSLIG3B, GTPBP1, MAGOHB, PDHB, CASP7, ATG5, NMD3, ACTL6B, H2BC14, KLC4, TUBB2B, OGA, TACO1, HDAC2, PTPN5, SERBP1, ARHGEF1, CD9, UBA5, GSS, NFIC, HNRNPA1, PBK, FABP5, FERMT1, WDR70, GLUD1, NSL1, HIRIP3, KLC2, HNRNPUL1, KRT222, CAPG, RBM25, KRT5, ARPC5, CTNNA2, ETFB, SSB, FAM50A, UAP1L1, IGBP1, STMN3, NUDT2, NAP1L1, CTBP2, NFIA, WDR4, AVEN, SH3GL2, ATXN2, XPNPEP1, HSDL2, CPS1, CTTNBP2NL, NPC2, LUC7L, KRT7, FNBP1L, RABEP1, EIF3L, KRT81, PRPSAP1, HNRNPM, GSTCD, PGK2, OGT, CAPN2, AHCYL2, UBR4, PUS7, NCK1, PEG10, RGPD4, VCP, UBQLN2, DHX15, CNBP, SAFB2, SMARCA2, FUBP1, COPS3, NDUFB11, MBNL1, SAAL1, PSMC3, YWHAZ, OGFR, TOP1, AKR1A1, ROCK2, UBA2, PFKM, NSUN2, ZYX, APPL1, RPL35A, COPS5, PGK1, PSME2, PALLD, TRNAU1AP, DPH2, FDPS, METAP2, HLCS, RHEB, TOP2A, PPT1, NUDT3, ACTG1, ILF2, P4HA2, ATXN7L3B, PDCD4, ANKRD45, RAP1B, RBMX, MSH6, XRCC6, DNAJC7, FUBP3, TXLNG, LIMD1, BAG2, RRM1, PPA2, EEF1D, BICD1, TCEAL3, PSME3IP1, HSPA4, RAP1A, UCHL3, PITHD1, SLK, PDHA2, SF3B3, ARL3, MCMBP, SMC2, PAPOLA, DNAJB4, FAM120A, PDXP, EEF2, PPP2R1B, FANCD2, G3BP2, PLOD1, MICAL1, EWSR1, TNIK, IDH1, NONO, STAT1, RPL10A, USP11, RAB6A, ATF1, PPARD, MVK, ANKRD17, COPZ1, LDHA, ATP5F1B, NDUFV2, PPID, UBE2E2, DDX56, PODNL1, JMJD6, NUDT5, AP1B1, TRNT1, PSMD9, NUP35, RTF2, RPL21, LASP1, SCP2, CPOX, TJAP1, HEXB, ANP32B, ENOSF1, POGLUT1, MAPK12, DDX5, AIFM1, RPS27A, TXNDC9, UPF3B, PDCD10, HAUS6, PLCG1, TMOD3, TRIM6, HSPA2, IDH3A, PRKAR1A, ACBD3, SPATS2L, PEPD, CPT2, SUMO2, SEPTIN6, KRT17, TUBAL3, CWF19L1, SDC4, HNRNPUL2, KIF5A, PRMT5, ADD3, CUL4A, LIG1, RPS9, NOP2, AKAP9, SSNA1, RAC1, DNM2, UBL7, TMA7, PRPF6, USP9Y, HDAC7, UBA52, KCNAB2, PICALM, TYMS, PDLIM1, PPP1R2, SZRD1, ALYREF, NXN, PHPT1, NDC80, XIRP2, MAP7D1, ISCA1, EBNA1BP2, OTUB1, PGRMC2, PRKAA1, XRN2, NME1, CDKN2A, KANK2, PRMT8, AHCY, AMPD2, YWHAH, PRKAR2A, GLUL, UBC, SLAIN1, SEC23IP, CCDC97, H2BC21, KARS1, SEC13, PSMB5, CCDC137, NEXN, PABPC1L, ADAR, RDX, BBC3, SIX5, TSHZ1, BRK1, PMM2, ACTBL2, HSD17B10, TNPO1, ANXA6, RNPEP, HARS2, ANP32A, EEF1A2, HEATR6, CYFIP1, CNN3, CSRP3, DTL, ARMC6, KRT24, DAD1, RPS25, PKM, TCEAL6, ETF1, PPP2R5D, RPS21, EIF5A, PSME3, NFIB, LARP1, DNAJB1, UBE2C, NSMCE2, PPP2R2C, DBN1, LGALS1, ESYT1, PPP3CA, DDX47, TP53BP1, DNAJC8, ACTR2, TIMM8B, PTPRF, ATP6V0D1, TBC1D15, ATP5PD, TTC17, RPS27L, AMPH, TK1, HIBADH, CNN2, RPL5, CCDC86, DAG1, RHOA, SEPTIN8, DOCK5, ARPC1B, HDGF, ERCC5, APTX, ATXN2L, TLE3, IRF2BPL, TIMCC, PPP1R7, HDAC3, ANKRD52, MDH2, RNF25, TOM1, STOM, RUFY4, ALDH2, AK1, PITPNB, TRMT1, APEX1, FKBP5, NCAPD2, NCAPG, PGP, CUL1, ARL6IP4, HAGH, PSMG1, PDLIM5, CZIB, NUCKS1, TRIP10, GLCCI1, SRSF2, PTBP3, USP14, TRIM56, C15orf40, DIS3, MRPS5, MAF1, EIF1AY, COPG1, H2BC13, TXNDC5, SPTB, UBE2L3, GSPT2, POLR2C, EIF3C, CD99, PDE3A, PAICS, HNRNPR, CYRIB, MCCC2, SCAF11, ARF1, RPL36, RBBP5, CMBL, RBM4B, FLNB, EIF3K, CHD3, UBE2K, TTI1, RPL36AL, SH2D4A, UBE2V2, IPO9, BCL9L, EIF4G1, TARS1, CLIC1, CHM, MYH9, SLIRP, ARPC3, CTSZ, VIPAS39, SUB1, LARS1, PKN2, RPS14, ACTG2, PPP2R1A, INPP4A, KYNU, CCDC50, NUP93, XRCC1, ZC3H4, TUBB4B, PNPO, TTBK1, COPS7A, NUFIP2, SHMT1, PGM2L1, KRT13, PCNA, CHEK2, CLIP1, USP9X, LRPAP1, COASY, TSC22D1, DNAJC3, PSPH, PITRM1, FSTL1, PDHA1, WNK1, AP3B1, CACYBP, OGDHL, TCEAL4, VPS29, EARS2, POLR3D, TTC39C, EIF4A2, CPNE3, PRDX2, RPL23, GART, NAPA, SGTB, TUBB6, SORD, TSNAX, EIF4G2, FBXO22, SF3A1, MTHFS, STIP1, CTR9, TIMM44, NUP98, MYT1L, ETFA, PSMA1, PLBD1, WDR36, DPP9, KRT84, FKBP7, WBP4, TRAPPC3, RPS10, ILK, PCBP2, IDE, HEBP1, GSPT1, RPN2, GTF3C4, SEPTIN7, CNPY3, CNOT12, SNRPA1, KIAA1143, GID8, PSMD3, CLTC, NDE1, IMPDH1, TSG101, DNM3, ECE1, DDX42, NAA50, NOLC1, NQO1, PUF60, AAR2, YY1, MON2, HP1BP3, ETHE1, CRTAP, MYH10, ATP6V1G1, SUGT1, ANLN, SCRN3, CAPRIN1, SLC7A5, HSP90AA1, HDLBP, ZNG1B, BCLAF1, WBP11, MYH14, PACSIN3, ACTL6A, QPRT, APRT, ZNF428, PYCR1, ATP5F1D, FGF2, TARDBP, OLA1, PDAP1, LRPPRC, NUMA1, TMED2, DDX17, SMAD2, HNRNPU, USP5, UTRN, DBR1, MUC16, ANKFY1, PML, FDX1, IPO7, EIF2S1, ABCF1, POLR3A, IGF2R, CLTCL1, UCHL5, RAP1GDS1, SERF2, HIF1AN, VAMP8, ARL2, SERPINH1, PIGT, TRAF2, PA2G4, BAG1, VPS28, EEF1G, TRIAP1, PDXK, DCTN3, MCAT, HSF1, DDAH1, PRPF3, LRRC59, UTP25, POLR2H, ARFGAP2, RPL36A, PTMS, PRUNE2, QNG1, SAFB, PLAA, PRPF8, TUBA1C, H2BC5, CMPK1, RPA1, GSTM4, ECI1, POP1, CSTF2, PLK1, LTA4H, DLD, GOLGA4, DCAF8, TUBB8, RNASEH2B, CLIC4, RPRD1B, SLC3A2, ATAD3A, TRIP6, FH, EIF3G, EFTUD2, DCTPP1, EPB41L2, MPST, PPP4R1, WDR12, ADSL, SPECC1L, NUP50, HYOU1, RPAP3, COTL1, YJU2, SUPT5H, USP24, GALK1, TCEAL5, SUPT16H, RPL37, PAGR1, ACOT2, HNRNPH1, COMT, YTHDF3, NPM3, TFCP2, STRIP1, ZC3HAV1, SF3B1, PPP2CA, NUCLEOLIN, H2AC20, RPL3, GLMN, DYNLRB1, CRABP2, CCDC12, SNRNP200, NDUFS6, HSPA9, KANK4, KIF5B, TUFM, FRYL, ACAD9, MVP, NAP1L4, EIF4A3, MCM2, CFAP298, IDH2, NAA11, RPL17, PSAT1, SEC23A, KIF5C, EXOSC2, ROBO1, HK2, PRPH, RPL26L1, RNASEH2C, USO1, TUBA4A, NSF, RAD23B, TTK, PES1, GUK1, PPP3CB, CREBBP, CBX5, TBCB, PFDN2, GTF2A1L, C8orf33, BUB3, DCPS, DYNC1LI2, RPL13, SLC16A3, HMGA1, OXSR1, FEN1, M6PR, RAD1, TRMT5, SRI, CERT1, ARCN1, GNAS, EIF3A, GMPPA, RABGAP1, PSMG2, FARSB, PMPCA, PSMD12, CALCOCO2, DIDO1, PRMT7, PGD, RBBP4, PLS3, MBNL2, UBB, KIFAP3, L1CAM, HSPA1L, NUDCD1, DENND4C, SEC23B, ATP5ME, MTOR, TAGLN, FRG1, POLDIP3, BRD4, HSPH1, C9orf78, CIAPIN1, GTF2I, HLA-B, GEMIN5, DDX1, MYL3, CTNNBL1, RPL31, PTPN11, SUMF2, HNRNPH2, ZNG1A, BIN1, DYNLRB2, NOP14, SH3BGRL3, MRPL50, ARF5, VPS53, CCT7, TPI1, PRKAR1B, TPR, PCBP3, H2BC26, TIPRL, STAM2, UNC13D, MOCOS, ZC3H15, ATP6V1C1, PCNP, LPP, CCT6A, TPM3, PDE4B, ATRIP, RAD50, TJP1, CARS1, RPS27, LPL, RPS3A, GBE1, STRBP, TXNRD1, PARVB, ME2, SHC1, RPGRIP1L, MLF2, PDIA4, UQCRH, ITGA6, KDM5D, ANXA7, FXR2, TRAP1, LRRC47, RO60, MIEN1, TIMM13, DAB2, TP53RK, EHD2, CLTA, BBOX1, PSMC2, LAMC1, SNRNP40, GSTO1, ARPC4, G3BP1, PPP2R2D, ABCC3, DNPEP, S100A16, CYFIP2, NDUFAF2, GIGYF2, PAK2, ANXA11, RABGGTA, AKR1C3, SUMO3, METAP1, ASCC3, VPS52, HSPB1, HYI, SNUPN, YWHAB, DNAJC2, RAB32, RPRD2, EPS8L2, DHX38, KHDRBS2, VAPB, ATP1A2, LDHB, PPP1R8, PRKACA, CSDE1, RBM33, SRA1, HNRNPC, RPS3, ACIN1, RPL18A, IGF2BP3, H2BC9, MPHOSPH6, UGDH, PPP5C, CTSD, TUBB4A, TMA16, EIF3F, PPP1CC, MDC1, EXOC4, PRRG3, EPS15L1, CLIP2, APMAP, EXOSC9, PPL, ATP5F1A, CDKN2AIP, MTA2, MTHFD1L, COPB2, ZNG1E, RAB3GAP1, TBC1D5, HEXIM1, SET, ST13, PSMD5, PRIM2, PRRC2A, STK24, KAT8, KRT75, BZW1, MANF, TRIM25, LZIC, NUP188, TCERG1, CNGB1, CIAO2A, SSH1, BCL7B, TALDO1, XPO7, NSA2, FAT3, SNX6, NNMT, MIPEP, PAIP1, RRAGD, OSBPL10, SMARCA1, NPEPL1, AKAP8, NSFL1C, RCC2, PFN1, CORO1C, RAD21, RAB2B, SPRYD4, SLC4A1AP, CS, RAB14, CHD4, AGRN, PAFAH1B3, TMSB10, EXOSC8, PPIA, SLC7A6OS, EEA1, BICD2, HEXA, INO80, C1orf198, NFIX, ANAPC1, KIAA1217, COPS7B, PPP1R14B, ATIC, RPLP0, CHLSN, CBR3, NAA16, PMPCB, DCAF11, BUD31, SERPINB5, CHML, NTPCR, GGA2, LEO1, STMN2, CLU, NHERF1, TUBB, UGGT1, NDRG3, RPP25, SRSF6, AASDHPPT, NUDT15, GSR, TSSC4, HMGN2, RPS4X, PTPN12, NUP88, HSPB8, RPS2, NUP155, H2AZ1, PRKDC, ADD1, UQCRHL, EEF1B2, COA4, C1orf52, VAT1, PYGB, THBS1, ATP5IF1, DHX9, KHDRBS1, MTRR, SUCLG2, MRFAP1, RIC8A, ARPP19, DOCK7, DCK, PGAM4, CAND1, COPE, CAPZB, NAA15, NCAPH, NFKB2, RBMXL1, CDK11B, PHF5A, STRAP, ACTN4, KRTCAP3, ZFAND6, DRG2, RPL11, IRF2BP2, TRA2B, FAM50B, PSMB7, DDX3Y, PPP1R12A, CTPS1, PIP4K2A, ADRM1, CIAO1, CDC16, TXNL1, PM20D2, GBP2, PIN4, XRCC4, LIMCH1, RRS1, WDR3, RANBP2, PTRHD1, ZGPAT, IFI35, RNF40, RUFY1, BOLA3, SGTA, ACO1, BID, PIM1, PWP1, NLN, TUBGCP3, C17orf75, GOLPH3, PPP6R3, TES, TRIP13, TIMM8A, HNRNPA2B1, POLD1, PDIA3, MYO1E, HYPK, MORF4L1, WRAP53, PIR, HINT1, SNRPF, SDF4, PDCD6IP, FRAS1, H2AC21, FLYWCH2, DDB1, GFER, PSMC5, TRMT112, DLST, CHURC1, TRMT1L, VPS51, MCM6, POLR2E, PFKP, SHMT2, LRSAM1, RAB2A, PSMA6, MYL1, ARMCX3, EIF5, MTMR12, YBX1, RABL6, BIN2, ZNF831, ARF4, PPP6R1, HSBP1, PPP1CA, BCAR1, EHBP1L1, ZNG1F, PSMC6, PAFAH1B1, NR3C1, ARHGEF7, LSM2, CHMP4A, PUS1, ACTB, ATPAF2, HSP90AB1, PSIP1, CBX1, RNF113A, UCK2, CLNS1A, PFAS, ARF3, ENAH, DMD, HMGCS1, PRPF40A, PGM2, THUMPD1, ARSB, SNX2, RPL6, EPB41L1, KRT9, ZNF598, STMN1, PDCD5, EEF1E1, ACOT7, SPAG9, AP1S1, ABLIM1, HNRNPF, CUL4B, PLOD3, S100A11, MADD, DDTL, LAGE3, POLR2A, PLEKHO2, ARL8B, MOB4, VARS1, TFG, MIF4GD, SIKE1, PPP2CB, FHOD1, CLASP1, SNW1, GRB2, SSBP3, SYNCRIP, GMPS, MCM7, H2BC18, VPS18, RPS6, TOE1, MYO1F, PEBP1, BZW2, PCTP, TNPO2, PPP4R2, ERH, TSR1, PPP2R2A, KHSRP, HECTD3, TAF8, ALDH3A2, IARS1, HNRNPH3, UBE3C, PSMA3, TRIM16, EP300, PCYT1B, TBCC, VASP, SBDS, SNRPB2, KRT15, DCD, MRPS16, AAMP, COPG2, SELENBP1, THOP1, PSMA7, HMGB2, TIMM10, COMMD9, MCM3, ASS1, MTREX, UBE2R2, SMARCA4, FAM114A1, FBLN1, PLEC, CASP3, VIM, CWC27, STMN4, TTC1, TRAPPC6B, MAX, DNMT1, VGLL4, ACTN3, RPL23A, PABPC3, PSMD7, CTCFL, SP100, UBL4A, DHX16, SAR1A, SRFBP1, UBE3A, CALR, PPME1, TLN2, NHLRC2, DCTN2, PSMD8, LUZP1, OSBP, ATP6V1B2, PFDN1, CDV3, H2AC1, FKBP15, ATP6V1E2, CDKN1B, TSFM, ZC3H18, XPO1, RCN1, RNF214, DTYMK, PSMC1, HSPE1, TTC4, HSD17B4, H2AC25, CAST, ARFIP1, PTGES2, CCDC93, DPYSL2, RPS8, DDX39A, TOMM20, ANXA5, GANAB, AHNAK, SNX27, FAF1, FASN, RCC1, AP1M2, MSN, FKBP1A, FMNL3, FLNC, MAP3K5, LMNB2, FHL2, MORF4L2, BAG3, ACY1, MRTFA, VBP1, P4HA1, IGFBP7, GBP3, WARS1, SMARCC2, SNCA, RPS20, VPS4B, SLC1A5, RPS13, COPS6, FN3KRP, MRPL54, HSPD1, PLXNB2, WDR44, TOMM34, IL18, CAP2, ATP1A3, ARFGAP3, PALMD, EIF4E2, SRSF4, CNOT1, PDS5A, UBXN1, LRRFIP2, DNM1L, THOC3, SNX1, PC, PPP4C, KCMF1, TPT1, NUDT1, ACTA1, GSTM2, TUBB2A, IQGAP1, PRDX6, MTSS1, PARK7, POLE3, KRT14, PLA2G15, SRSF7, NASP, KRT3, NPM1, GBP1, ILF3, HTATSF1, ACADM, TUT4, ZWILCH, KRT86, SDC2, CKB, VPS25, PCYT1A, PPP2R5A, PSMA8, UQCRB, ACO2, PPP2R2B, DUS3L, GRSF1, EIF2S2, SPECC1, RPSA, GOLGA3, ARFIP2, AP2M1, MALSU1, XPO5, FKBP3, RPP38, KLHL7, PGM3, H2BC15, PFKL, COA6, CCT2, MEPCE, ARPC5L, CHAF1B, NME7, GINS4, BABAM1, HNRNPAB, GABARAP, WDR81, WDR77, CALD1, H2AX, ARHGAP1, DARS1, RPL8, PPIL1, CSRP2, ARMH3, EIF4E, AIP, ALDH7A1, PRMT1, KLC1, OGDH, BRD8, CC2D2B, PACSIN2, AKR1B1, NCKAP1, MAP1B, IWS1, RBM3, GGA3, POFUT2, DST, S100A13, RANBP9, ACAA2, LIMA1, SRP14, REEP5, SMC3, NCBP1, RAB11B, NDUFS4, PDLIM7, EIF4H, GRPEL1, SF3A2, ELP2, OPA1, P4HB, PSPC1, NSRP1, RPL26, BAX, RPA2, TYMP, BDH2, LYPLA1, PIP4K2B, TTI2, TPM4, MSH2, RPL30, DDX4, PLIN3, PIP4K2C, MYL6, BLMH, IKBKB, SPG21, AP2A2, ANXA8L1, ZRANB2, IDI2, GGCT, ZWINT, SRSF3, DCXR, EDIL3, NUCB2, TRA2A, PTMA, DNAJA3, RWDD4, PSMA5, PABPC4, SSBP1, PRRC2C, NIBAN2, BROX, FKBP10, RSU1, EIF3D, KCTD8, CAAP1, GAPDH, TGM2, IARS2, MRPS9, PXN, RBBP9, RNF14, MAD1L1, SIRT1, CALU, LCP1, DRG1, TKT, UPP1, LCMT1, HADHA, SRP72, ATP6V1B1, RAB35, DDX18, UBE2E3, UBAP2L, IPO11, KRT10, MRI1, GPX1, H2BC12, LACTB2, POTEF, INPPL1, IMPDH2, DDI2, PARVA, COPA, RPL7, SH3GLB2, NARS1, PSMA4, MFAP1, MYO1C, CCDC117, CDK9, SPAG7, ABCE1, NT5DC1, ERP44, TACC3, LANCL1, EIF4A1, KDM1A, DNMBP, UBE2M, COL12A1, MCM5, COG4, RFC4, PSMB6, PCMT1, LARP4B, HSPA8, PAPSS1, CDK11A, DSTN, PTPN18, PPP1R18, PNP, SPTAN1, PLA2G6, SAP30BP, NMT1, GSTM3, NPLOC4, MYPN, CAT, SND1, QKI, TRAFD1, IQGAP3, FUS, PABPC4L, SEC24C, KPNA6, RBM22, RUVBL2, RAB10, ACP1, PAWR, CARM1, LONP1, SNCG, DDT, DCTN1, FBN1, ARGLU1, ALDH18A1, RPS6KA2, UBE2I, ANXA4, MAPK8IP3, TUBB3, RTN3, IRGQ, SMC4, DPP3, DIABLO, FKBP9, GPI, FARSA, FHL3, HMGB1, H2AC12, SQSTM1, CNTNAP5, AP2A1, RRP15, DIAPH1, MTR, FNBP4, PSME1, GSDMA, ACLY, WDR48, PTS, SERPINB6, EIF3E, GTF2A1, KRT19, CCDC124

Column: 41467_2022_33586_MOESM4_ESM.xlsx-Sheet4-Unnamed_2
Caption: Eclipse Tribrid MS with collision-induced dissociation (CID) and higher energy CID (HCD), we identified 55**1**  Supplementary Data 1
Genes (54): RPS14, SDHA, CTNNA2, PPP3CC, MAPK1, TCEA1, IDI1, SHTN1, SPTAN1, HAGH, CYRIB, ANP32E, SRP14, G3BP1, LCP1, EIF5AL1, XRCC4, ACACA, TKFC, PHPT1, PYGL, PDXDC1, EFTUD2, AHNAK2, TOMM34, LDHB, S100A11, PSPH, ALB, KPNA4, ACADVL, PSMD12, COPS7A, CAVIN1, PPA2, UBE2O, SAR1B, KIF5A, PTPA, HDLBP, DENR, LONP1, NCAPG, RUVBL2, EIF5A, SET, DDX1, UBA6, SEPTIN8, PEPD, SETSIP, ILK, TPT1, ATP6V1B2
